Source: Rummagene, which extracts columns of genes from supplementary tables. Genes are given as human symbols even where the study used another organism, and not in the table's order.

Genes (382): TRAPPC2, CDKL5, CCR10, RNF112, UTP14C, FBXW2, ZFR2, CSMD3, CD274, TRIM9, TPBGL, GAD2, NOP9, TMPRSS9, PGAM5, RBBP9, DNMT3B, DUSP3, PPRC1, BEGAIN, GRIN2B, LRWD1, CKMT1B, BRI3BP, PDPK1, CLMP, P2RX5, DUT, NMRK1, CREBL2, KISS1R, ELAVL1, CDK8, NR4A1, MMP17, ESCO1, RNF6, MAP1LC3A, C19orf73, DPYSL4, GINS3, TK1, PTPA, ADAMTSL2, HROB, SHC2, EIF4G2, EGLN2, TINCR, PPIP5K1, DNAJB6, SLC25A25, FGF8, ADAM9, RSPO4, ZCCHC12, CYP24A1, STRN4, ALPK3, CALM1, NRGN, SLC26A11, PRAG1, ZNF668, LRRC49, SMG8, PSPC1, GNG13, ABCC1, NLRC3, ANKRD26, MYG1, DHRS2, HTR7, CNMD, GSPT1, TIAM1, IDH3A, RIMS2, METTL1, KIAA1549L, ANKEF1, GID8, ZFTA, SLC9A7, ZBTB7A, SF3B2, CMAS, LMO7, C1QL3, SLC38A1, PKD1, DUSP4, ADAMTS10, ZNF570, FREM1, SULT2B1, RSL1D1, ZFP3, IL17RA, SORCS1, SDR9C7, ABTB3, GNAZ, ALG12, DISP2, DET1, TLL2, PFKM, CEND1, ATP9A, PTDSS1, PRNP, TOM1L2, PRRT2, PANX2, POLR1G, SUPT16H, CAMK1D, NPM3, UBXN6, ZNF324, PACSIN2, DNAJC5, NOL4, CACNA1H, NOS2, PAK5, GPATCH1, RYR1, GNB3, NECAB3, FLRT3, KLF5, FBXO21, WSB2, RAD23A, ZC4H2, RASL10B, CORO2A, ZMYND19, C11orf68, UTP4, AS3MT, FZR1, WNT10B, ATL1, GNAO1, PABPC1L2A, RNFT2, GLS2, C12orf75, BRMS1L, GALNT16, VPREB3, KCNAB3, DCTN5, HERC1, RASGRF1, GMPR2, NRXN2, CCDC120, TAMALIN, BAIAP2, CCDC88C, CABIN1, BCAS4, TANGO2, RAB35, SSBP4, EDN3, NPTXR, FAHD1, TYW2, IMPDH1, NF1, FASTKD5, MINDY3, UPK1A, CA13, PSCA, MTMR4, SCARB1, RAB9B, TMEM74, TCP11L1, RIC8B, CPT1C, ANKRD16, ANKRD24, JHY, UPK2, NTS, FOXD4, TNK1, NPTN, USP35, GOLGA8H, UBL3, PDZD9, PDCD7, TDRD9, USP12, FAM163B, RAB37, MAPRE2, PROSER3, SHD, RUSF1, AKAP10, TTLL12, KL, ZNF239, C11orf71, EARS2, TMEM59L, CIPC, ZER1, CDS2, MRM3, OR2C1, ZNF382, OPCML, DYRK1A, EIF1AX, SP6, LYPD5, DBP, PLK5, RBP4, PTGR3, DOC2B, CBLN1, CALCA, HPX, SLC68A1, ISLR2, POLRMT, HMCN2, RAE1, ST8SIA1, NAP1L2, EFNB3, JSRP1, SYNDIG1, PRC1, NXPH3, UBE2D1, ZNF592, PAK1, NTRK3, UBE2L5, TCF20, EPB41L1, ASB12, ZNF529, CFAP410, TM7SF3, PPM1H, SULF2, HSDL1, ATP2A2, ZNF468, ANKRD13D, ANO1, GRB2, MYBBP1A, GNRH2, NOP56, CES4A, KLF16, ESRP2, PLCB1, KIAA0513, CFAP119, TMEM63C, TMTC1, PIP5K1C, VPS26B, U2AF1, GRK2, SLC35C1, SCN3B, CHAC1, FBXO16, TMEM25, UBE3B, COQ6, NCAM2, CHGA, TACC2, TMED3, CHTF8, CIBAR1, PAK3, APBA1, SCN2B, EPS8L2, EGR3, SCAI, TBC1D31, RAP2A, TEDC2, GBA2, MCOLN1, ZNG1C, CAMK2G, SMIM10L2B, CHRNA4, HACD3, VAMP2, MED26, MAMDC2, TOP1, TXNDC11, HS3ST3B1, FRAT1, PTPRT, CUX2, TSC22D3, SYNGR4, CYP2E1, ADGRL1, OSBPL8, ZFP91, MAP2K1, MAPK6, GDAP1L1, RASL11A, SLX9, GATD1, DNASE1L1, TMEM117, PPP3CB, KBTBD4, RAD51D, KRAS, ZNF706, ZNF726, PSMD3, PRMT8, APBA2, TOMM34, IPO5, CERS3, SFXN2, AP1S2, SLC30A4, NALF2, SFTPA2, PFKP, ATP2A3, SHH, TRIB3, KCNG2, CLSTN3, ANO4, EEF1A2, CENPV, NLGN2, TTC8, DMTN, SPTY2D1, TMUB2, CDC25B, ZSCAN1, NKX1-2, LANCL3, PRUNE2, DENR, COX10, PTGES2, NETO2, KLHL13, TAF4B, PPP1R1A, EPB41L3, RWDD2B, CILP2, PJA1, NSMCE3, GSTO2
Column: elife-70779-fig8-data2.xlsx-Raw_enrichment_results-Unnamed_151
Caption: of the adjusted p-value of each term. See also Figure 8—source data 1 and **Figure 8—source data 2**  Enrichment results of the genes in the consensus module (colored ‘turquoise’)

Genes (392): FKBP1A, CCDC86, MESP1, THAP10, NBEA, COPS2, TBC1D13, TFAM, MARCHF9, CLEC4G, FGF22, SIPA1L3, ANKLE2, PTPRN2, OLFM4, RHOXF1, NACC1, RPS6KA5, AMFR, ASXL3, ZNF267, ADAM32, ZCCHC18, ABCB9, DET1, ZNF845, DHDH, NDEL1, AP1S2, TAOK3, ITFG1, MFHAS1, PSPN, STK32C, KNSTRN, CSNK2A1, APMAP, NLGN2, NCALD, AVP, STK24, ANKEF1, RNF41, ANAPC7, UBE2G1, UTP23, TRPM2, WBP11, ULK1, HUNK, DBH, KATNAL1, USP47, PLA2G15, METTL2B, ZPR1, GLTPD2, CBX6, AURKA, RBP5, NTHL1, ZG16B, UTP4, LZTS3, GATD1, TGM1, ATXN7L3, NUTM2B, STRC, MOAP1, ASPG, CD276, GSR, SKA3, MATK, KCNG2, PKNOX2, ASS1, ZNF223, C19orf12, KL, PPFIA2, NIP7, TMEM8B, TTC39B, RASA4B, GID4, LRP3, KCNIP2, CCND2, PRDM4, TUBA8, NEXMIF, REXO1, HNRNPL, TM9SF3, ATP2A2, PIGT, MOCOS, FBXO31, LRRC36, ALOX12B, PLEKHA1, PPP1CA, MMS19, LRP12, DPY19L2, CHP2, NLE1, PSD, HTR2C, AP3M1, PCSK2, PVALEF, RHBDL3, MRTFB, GRAMD1B, DLGAP4, MOV10L1, KLF16, UCHL3, TTLL1, ZNF430, KLHL35, ZNF875, TMEM63C, CASKIN1, UBFD1, KRT86, NOMO3, CACNA1H, DLG3, GABBR2, TTC19, CBX8, TSGA10IP, CACNA1B, SEMA6B, MPND, GDI1, PARPBP, FSD1, TMED8, NR4A1, GNG7, CSNK1G2, L3MBTL1, CHP1, CDR2, PTPRT, PRMT1, ZNF597, SHD, OPTN, OBI1, CALM1, RNF139, MADCAM1, C2CD5, LIN52, CHRNA7, DNM1, ADARB1, CKMT1B, CHGB, CCDC32, PARP11, SIN3B, SMIM10L2A, WASF3, ASB6, MSL1, PRSS8, SEZ6L2, RRP7A, ARCN1, NDRG4, DYNLT3, TIMP2, TMEM65, CCDC184, CAMKK1, SLC39A9, MASTL, TSPYL5, GEMIN4, ZNF567, PDP1, TMED3, SORCS3, RAB14, LONP1, EEF2K, B4GALT5, VAPB, PACS1, CABIN1, ZC4H2, SLC2A14, UNC119B, RASGRP2, KCNQ2, RBBP7, HEATR3, CAMK2G, AS3MT, CLMP, NUDT18, ATP6V0C, PTGES2, RTL1, SLC35G1, RLIM, SCARF2, SLC7A1, LY6K, ADAD2, MAP2K1, TMEM97, CDK16, NYNRIN, CRY2, ELL, MACROD2, FBXO3, THYN1, MINAR1, IGSF22, OPA3, NPAS1, DDN, NUDCD1, AP2A1, PPM1E, SLC47A1, RRP1B, MMP24, SHANK2, TRIP11, NOS1, GNB5, GPR19, CHRNA4, DNAJA4, KLHL42, TMEM200C, C1QL3, ENDOV, SRXN1, SMARCA2, TXNDC16, OSTF1, HSPA5, CSNK1G1, GPRIN2, PLCB4, ATP23, PJA1, HRK, ANKRD13D, ABTB3, TIMM22, LRFN3, CPNE6, ENTREP2, CAPRIN2, NPM3, BCR, KCNJ11, THOP1, GGNBP2, KLF9, SUMO3, SLC23A2, ASB16, SRSF6, LSM14B, RASL11A, XPNPEP1, SYTL2, FAM117A, NIN, HACD1, CSTF3, ACSL4, CTXN2, ZNF512B, VPS26B, FRAT2, FADS6, FBXL19, C2CD4C, ZNF544, TMEM38A, GRIN2D, KCNAB3, MPZL3, CNNM2, NUAK1, MPPED1, VPS13A, LMBR1, POLR2A, RMC1, CYP24A1, AP5S1, PAK3, RHOBTB2, APP, MAP1LC3A, NAPB, HYOU1, TPSB2, ALKBH6, LURAP1L, TIPE1, PLD6, TIAM1, KLHL34, PDE1B, AMIGO2, WIZ, SFXN2, ADNP, CKAP2, PGRMC1, RBM23, B3GALT5, ZMYM3, PRR15L, ZNF574, AACS, CILP, FBXO33, FAM180B, CA11, HECTD4, CYP1A1, PTPRA, ATCAY, USP35, TM2D3, NRGN, PDHA1, FITM2, PTGES3, ZC3H7A, SHISA9, HPS4, ZCCHC3, SSTR1, FZD3, STMN3, NPHS1, TRIM3, ATP2B1, SBF1, ANKRD26, TAC3, LPCAT4, MAGIX, KLHL13, MAMDC2, MESP2, WWP1, LCTL, INO80C, SLC38A1, NUP88, KLHL26, ADAMTS10, SPINDOC, MPP2, USP22, EIF1AD, BRI3BP, PIP5K1B, MED21, SYCE1, ABRAXAS2, SLC25A22, CNTNAP1, ZNF426, ST8SIA2, CPEB3, RNF157, FBH1, PITRM1, TRAP1, TJP3, POLR2E, GDPD1
Column: elife-70779-fig8-data2.xlsx-Raw_enrichment_results-Unnamed_152
Caption: of the adjusted p-value of each term. See also Figure 8—source data 1 and **Figure 8—source data 2**  Enrichment results of the genes in the consensus module (colored ‘turquoise’)

Genes (385): PALM, MOAP1, RABGGTA, RBBP9, GPI, ANKRD52, KLC2, TERF2, SCN3B, EXTL3, PRSS55, SCAF1, BMAL2, CRK, ANKRD27, AREL1, PCDH20, GNAO1, DNM1, NMRK2, NBEA, PLEKHD1, SLX9, NKX6-3, PACSIN2, SYT15, RUNDC3A, ZFR2, PANX2, NDUFAF6, KRAS, DNAJC5, TENM4, NEXMIF, C17orf107, PRMT7, SCG5, ENTPD6, PABIR1, FLCN, UBE2I, DTX1, CKMT1A, NRSN2, HSP90AA1, POLR2A, GALK2, GDPGP1, THOP1, DDX6, AKAP10, DGCR2, TBC1D10C, NIP7, TIGAR, RFK, DENND5B, GRAMD1B, DOLK, CELF2, INSYN1, SLITRK1, TLL2, BBC3, PRIM1, ARHGDIA, SNAP25, TTPAL, RAPGEFL1, POLR3E, PPTC7, SRSF6, ANKRD2, SF3B2, TM9SF2, DDRGK1, PHYHIP, MCAT, ME3, BRD3OS, RRP12, PRDM15, PCDH8, GPR68, GDAP1L1, VMA12, AS3MT, UBOX5, CEND1, JPT1, RBBP7, CNNM2, SLC9A6, HUNK, CHMP7, ARPP19, NFE2L1, AR, SCML2, ARFIP2, TMEM132B, INA, PPP1R3E, HYLS1, UPB1, MESP1, C1QTNF4, RPAIN, DEDD2, ESYT1, NDRG3, VPS11, PTPN5, HDIP1, TGM1, PKNOX2, CENPV, ALKBH5, CACNA1A, ZFAND5, SMNDC1, SORCS1, PDYN, KLF16, STAM, GARIN1B, MAGEE1, MLST8, ARHGAP28, SYBU, CBX7, MMP21, ALOXE3, FLYWCH1, TMEM255A, C2CD4C, FBXW8, PDCD7, NUTM2E, DPF1, MESP2, UBXN8, MAPKAP1, RAB18, SAMD10, WSCD2, AP2A2, C19orf12, POLR3B, MRTFB, AP2B1, PWWP2B, FLRT3, SCRT2, PPP1CA, DAB2IP, SPATA2, TMEM132C, FBXL15, ARNT2, ATP2A3, EPS15L1, GGT7, DCTN5, MEAK7, LMO7, FAM174B, PNPLA3, WNT11, PPP5C, CBARP, TOR1A, MAP4K2, MMP24OS, GNE, FHOD3, SPPL3, MN1, DKK3, ABR, KRTAP5-7, FOXJ2, MAPRE2, SLC2A3, FSD1, SENP3, ABCC8, MDGA2, PARN, GOT2, TRPC5, RFC5, STXBP6, ZNF426, ZFPM2, RERG, SGSM1, ADAMTS5, PRKCB, CIT, CSNK1G2, PCBP3, PAK3, NGB, XPOT, SLC25A23, TINCR, CYP2C8, YWHAB, SPAG4, STEEP1, HACD1, CANT1, PDXK, METTL1, ZDHHC21, IGFBP6, IFT38, UBR7, PDPK1, LNX2, CORO7, PHYHIPL, LZTS3, RAD21, DHRS11, CHGB, SH3KBP1, KRT86, TUBB8, RPUSD2, UPK3BL1, CSTF1, CRTC1, EIF1AD, CBX4, SAMD15, ERVK3-1, ZWILCH, AMIGO2, PTHLH, MLLT1, HSPA14, RTF1, CEP170B, ARCN1, ZCCHC12, EEF1A2, MBOAT7, USB1, TTC39C, TYW2, NUDT4, AP3D1, ZNF473, ZNF382, NR2E3, GALNT9, SNAPC3, CDKN1B, PIN1, PVR, ITGA3, VLDLR, SYP, PCCA, AKR1E2, CAPRIN1, MATK, JPH3, GJD2, THYN1, KIF11, ALOX12B, GNAS, SUMO3, ZP1, SLIT1, RINL, TLNRD1, SNAPC2, MAPK8IP2, SS18L1, DUT, FGF9, PAK5, DHX40, MAPK8IP1, DCLK1, ATP9A, GAS7, MTDH, NR4A3, TRIM37, TPSB2, PRDM12, GPR12, KCTD13, PANK2, RPS6KA5, KLF9, FXYD2, SHC2, ARMH3, NCAPG2, GOLGA8H, ARHGDIG, PRDM4, MARK2, TLE4, KIAA1549L, UBE2L5, COL2A1, BECN1, ZNF829, MBTPS2, ZMYM3, SLC6A15, C17orf75, RAB26, UBXN6, HACD3, HSD11B2, TUBA1B, NOS2, NT5DC3, GLB1L2, G6PD, MASTL, PHKB, SKA3, GSPT1, KLHL22, GPR137C, RIC8A, TMEM74B, THEM6, ZNF503, ZNF843, USP11, MPND, SQLE, WFDC2, SYNE4, OCEL1, CRABP1, PPM1H, KCNIP2, TRMT6, FBXO33, ZNF529, GNG2, CACNB3, TIPE1, OSGIN2, ATF5, ZNF556, UBL3, PRPSAP1, AP3M1, PITPNM2, DOK5, NPTX1, AZIN1, KLHL26, CPLX3, NAB2, SYNJ1, RTL5, SPNS2, BAHD1, TSPAN7, FAM24B, DHDH, LSM12, GPN3, STX1B, UBE3C, MOCOS, GOLGA2, C15orf61, C19orf73, TMUB2, SEPTIN6, KCNQ2
Column: elife-70779-fig8-data2.xlsx-Raw_enrichment_results-Unnamed_153
Caption: of the adjusted p-value of each term. See also Figure 8—source data 1 and **Figure 8—source data 2**  Enrichment results of the genes in the consensus module (colored ‘turquoise’)

Genes (387): ZBTB45, AHNAK2, SLC37A4, KITLG, HPS4, SLITRK5, CCDC88C, BMAL1, SUGP2, PCDH20, MAGEE1, LTK, KLHL42, KLHDC4, SEPTIN5, ALKBH6, KRTAP5-9, INA, PLEKHA5, TMEM106C, CNIH2, CORO1C, ANXA11, NPIPA9, VAT1, USP20, BICDL1, ZNF829, CAMKK2, MTMR9, UBE2G1, EFNA2, DUSP14, SMPD3, PARN, MIS18A, ZNF77, DKC1, PABPC1L2B, SHANK3, AP1B1, MEIS3, C10orf88, FAM216A, SKIDA1, PNMA8C, ESYT2, PLPPR3, C17orf107, TMEM25, PRMT1, INPP5A, UPF2, NOP9, DUOX2, CDK5R1, NRGN, DYRK1B, NALF2, ALDH1A2, RSPO2, SCN3B, TRAF3, CILP, ZNF503, PGK1, PYGB, DNAJC28, NANP, C10orf95, ANK1, DNAAF9, CFAP61, RAI1, AMFR, SYN1, TIMM10B, PRPH, CALB1, PDHA1, DNAJB6, CEMIP, PFKM, CST6, RAE1, ZDHHC13, MCOLN1, TXNDC16, B3GAT1, STK35, NMT2, DLG2, LILRB5, LYSMD4, CRTC1, XIAP, PI4KA, AAGAB, TRAP1, DHX40, TM7SF3, HSD11B1L, SCO1, RABGGTA, NKRF, LAPTM4B, CCNE1, ZFAND5, DDX25, OPN1SW, SBF1, LYNX1, MUC6, SIPA1L3, TTLL12, POLRMT, VCPKMT, UQCC1, TINCR, GGA3, PRPF19, CDIP1, WAC, BCAS4, REPS2, TRIM69, SHISA9, GNPNAT1, MAPK3, APBA1, ADAM12, TBC1D30, TTPAL, HUNK, LCTL, PCNT, ACOT8, PDYN, ATP6AP2, NRG1, MIEF2, ZMYND11, ALOXE3, SERINC3, CDCA5, GDPGP1, PIWIL2, UBE2Z, ATRN, ZBTB7A, EXOSC1, XPNPEP1, GALK2, NLK, MEIOC, HYLS1, NOMO1, EEF1A2, RASL10B, ELAVL1, SCAF1, ZNF774, GATD3, NOB1, ATP23, RBFOX3, NDUFA9, SYNGR1, CBX5, GSE1, KATNAL1, ARK2N, SH3GL2, ULK3, STMN3, TOX2, ZNF554, SLC22A17, CAMTA2, FAM110A, INO80C, PTPRM, NAB2, SPINT2, WDR44, ZFP64, CACNG3, TMED8, CCDC91, MED26, GNG7, PGP, LRRC55, MACROD2, GOLGA2, CDH8, SLC12A6, PTDSS1, DPAGT1, HSP90B1, DUSP4, DTWD1, CHRNA5, CPAP, ZNF585A, ABHD8, CASKIN1, ZNF512B, DSN1, EXOC6, PITPNM3, TOMM40, PTPN20, CASK, WSCD2, FXR2, TRPC5, BAIAP3, PCSK2, SLX9, SERGEF, HS3ST2, NMRK2, ICAM5, TBC1D16, CHP2, TCEA2, SGSM1, PLBD2, PCBP3, SLC25A23, ZKSCAN2, NETO2, FXYD7, DUSP5, KCNMA1, BAIAP2, AHSA1, TMEM145, PACS1, TESC, HES7, GRIN2B, CAPN5, CHRNA7, DCLK1, MISP, PPFIA3, UBE2O, USP12, TBC1D10C, STX17, CALML3, NONO, EXOSC6, POLE, DACH1, PTPA, FHOD3, TM9SF3, MMP15, POLR1E, CARMIL2, AP2A2, STARD5, MYCBP2, MTRFR, HRH3, SLC8A3, PLD6, CBLN4, DLGAP4, UNC79, MMP24, PKMYT1, SLC5A2, ZNF875, GCHFR, SUDS3, WIPF2, NXPH4, SEPTIN6, MAFG, WDR5, FRAT1, AFF2, ZNF473, WASHC5, KCNV2, AARD, FGF9, EDN3, BMAL2, USP27X, MRLN, PITPNM1, FASTKD5, RPUSD2, FREM1, C9orf40, UBR7, PGAP6, CHORDC1, FAAP24, PTRH2, ZNF287, CELF6, USP22, XPNPEP2, CRK, EXOSC2, SPRED1, CCNA1, RCOR2, TRMT6, FKBP11, FBXO3, UBXN6, RUNDC3A, CYP1A1, AMN1, SAMD14, RNF24, CABYR, MESP2, PBX3, ANGPTL6, MAP2K5, HPS6, LHX6, DPY19L2, PDHX, POLR2J2, HSPH1, DMXL2, CS, NALCN, ZFR2, FLYWCH1, TOMM34, RIC8B, RNF139, CUX2, UBE2I, G6PC3, SNPH, RPA1, ATP6V1C1, M6PR, TMEM132C, CSNK1G2, PRKACA, DDA1, NEFM, ZNF668, NOVA1, RPS6KA3, DGKZ, LRRC4B, DDX6, MORN4, GPR68, GLT1D1, SHISAL1, SIRT3, SPRYD3, CSMD3, FLT3, PKNOX1, FERRY3, AP3D1, LRFN5, FRMD3, TMX4, GCNT1, SEMA6B, SHC2, ACAD8, TRUB2, LONP2, ANKRD52, TRIB3, ANKEF1, PCCA, MRPL42, ACYP1, PDCD11
Column: elife-70779-fig8-data2.xlsx-Raw_enrichment_results-Unnamed_154
Caption: of the adjusted p-value of each term. See also Figure 8—source data 1 and **Figure 8—source data 2**  Enrichment results of the genes in the consensus module (colored ‘turquoise’)

Genes (381): SQLE, HROB, ZNF689, SORD, BICD1, POLR3A, BMERB1, SLC37A4, IDS, ERICH5, ST8SIA1, UNC119, SIRPA, COMMD3, ANKRD16, PCBP3, FSIP1, CFAP410, MN1, CCDC136, MAP7D2, PHOSPHO1, DNAJC5, NOTUM, OTUB1, CNFN, DDX25, DIP2C, ADPRM, ARCN1, C20orf203, RTL5, VWA8, CSNK2A2, SAFB, ADNP, C15orf61, ARHGAP36, PRC1, ZMYM3, ITFG1, NAPB, NBR1, FLCN, SLC1A6, SULT4A1, AARS1, SLC5A3, APC2, TOLLIP, RPS6KA6, AAGAB, ANKRD24, PNMA8A, SLC16A7, RHOV, CYP26A1, CA4, TLE5, RUSF1, GPR107, ICAM5, FANCM, CYP24A1, APPBP2, SNAP25, ADAM20, SLC1A1, HAS1, FAM185A, ZNF248, TMEM38A, SNAP29, SLIT1, TMEM74, NMRK2, OBI1, SKOR1, KICS2, AURKA, SGSH, SRRM4, PRUNE2, TPM1, LY6E, FGF14, UNC45A, RALGPS1, ZNF875, INVS, ADCY9, CCDC7, ARMC6, ADAM11, KREMEN2, KNDC1, COL2A1, ASIC2, NECAB1, R3HDM4, KLF5, TDRP, PRR36, PITPNM1, SAMD15, HYLS1, CRB3, UQCC1, HYOU1, ACOT9, C2CD2L, UTP23, PITPNB, NUDT21, ZSWIM3, INHBE, CCDC88C, ZNF215, RPP25, RRAGA, ZNF780B, PRMT1, CIPC, DCAF12L2, ST8SIA5, SLC17A7, PRSS8, BEAN1, GRB2, RHOXF1, TRUB2, CDKN3, ZNF556, CATSPERG, GLYR1, GLT8D2, NOP56, PPP1R9B, KCNK15, JAG2, THOP1, TMEM132A, SHF, MRTFB, LEO1, KLHL13, VAMP2, PDXDC1, CAPRIN1, AP3M2, CDON, PPTC7, GABPB1, TOM1L2, HES7, VSTM5, ATP8A2, RSPO4, KLF9, GABARAPL1, HS6ST3, CDKL1, AMN, AP2A1, SPRING1, ZNF585A, PLPPR3, ZNF569, SLC39A6, MED31, LPCAT4, SVOP, PDCD11, SYS1, C16orf95, SARM1, EARS2, GPR137C, N4BP1, PRNP, MMS19, TIPE1, RAB35, EPB41L1, TMEM121B, DPH1, PABPC1L2A, TVP23B, TMEM132D, TLNRD1, POLRMT, NEFL, ARVCF, ANO5, CCDC6, DPF1, CARNMT1, KLHL1, UBE3B, RCCD1, MED21, KCNC3, GSR, INSYN2A, PROSER3, MLLT1, SLC39A14, GPATCH1, ZNF317, C9orf40, NUDT10, RNF6, COCH, SLC27A4, CLDN6, SPATS2, ACTR5, SEPTIN6, CCDC144A, UPF3B, KCNMA1, THAP11, DTWD1, KANSL2, TTC39B, CS, PKIG, EFNB3, SOCS7, MAP1S, LRRN4, CASK, RALBP1, H4C16, HSD11B1L, SLC43A2, GID8, FMN1, FIBCD1, B3GLCT, KATNAL1, TPX2, JSRP1, VPS51, FAM171A1, ATG13, STXBP6, TSPYL5, ALKBH1, ASMTL, HECTD4, PTPRN2, MGAT3, SAMM50, CDC123, DUSP26, MIP, PIGQ, CDH3, COL5A1, PAK1, PMEPA1, HACD3, PVALEF, CHRM4, LSM14B, NHSL2, NALCN, PDE1B, CHGA, CLCN7, RTN4RL2, TRIB1, PCNT, CLIP3, GLB1L3, CPLX3, PGBDF, LOC102724594, ZCCHC3, SLC25A42, ASB6, CBX8, LDHC, ATRX, MEX3B, ADISSP, GAL3ST3, SBNO1, ZNF521, SLC9A7, SHANK3, RBBP9, ABTB3, PITPNM3, RBM20, PPRC1, SYT15B, NF2, NUP88, SAMD10, RAB39B, SPNS2, LRRC4C, ACY3, BBS4, BTBD10, PRKCB, ASB2, ANKRD27, PDE2A, UBE2L5, NHS, MEIOC, IQSEC3, MLST8, NEIL2, EXT1, ELK1, ELK3, PDXK, CLPTM1, IFFO1, KDM2B, VPS39, FBXO10, NRGN, CSNK2A1, SOHLH2, SMNDC1, CYGB, B4GAT1, UBQLN1, PGRMC1, NXPH4, PSMD13, ARF3, KLC2, PLCB4, GTPBP3, SLC8A2, FBXO21, CDT1, AP1G2, ATRN, KRT23, RAD51AP1, VSTM2L, RTL6, ABRAXAS2, PI4K2A, ANKLE2, CELF4, URB1, IGFBP6, GART, GLT1D1, WIF1, RNPS1, CALHM1, RIMS2, RBM18, STMN3, TMTC1, RASL11A, AP5S1, ACTR1A, FDX2, NUDT4, CERS3, KLHL42, CHRNA3, KISS1R, NLRP2, CDHR1, ATCAY, ZBTB7A, FRAT2, BAIAP3, UNC79, HS3ST4
Column: elife-70779-fig8-data2.xlsx-Raw_enrichment_results-Unnamed_155
Caption: of the adjusted p-value of each term. See also Figure 8—source data 1 and **Figure 8—source data 2**  Enrichment results of the genes in the consensus module (colored ‘turquoise’)

Genes (386): FANCF, DUSP5, CDON, CIT, ZNF540, AP2A1, EXOSC1, SFXN2, RPAIN, NOLC1, TOR1A, MED6, NALF1, FBH1, RAI1, GLCE, FRY, API5, PKMYT1, EPOP, CAPRIN2, DBF4B, ATP2A2, AZU1, ERC1, STIP1, FTSJ1, KCNG1, GJD2, FRAT1, CBX4, PNPLA3, USP25, PNMA2, ZNF25, C17orf100, KCTD14, XPOT, KRT17, ZFYVE27, SACK1G, HYOU1, EFNB2, CARNMT1, DLGAP4, TK1, ZNF845, ATG13, LARP4B, CBX5, CD6, TMLHE, GRIP1, C15orf61, CUX2, DGKH, NAPA, WDR88, OXGR1, H2AJ, ZNHIT2, RTL5, UNKL, MAP2K5, KCNK15, XYLT2, MMP21, RLIM, USP11, ZCCHC12, SYNJ1, ULK3, TMUB2, RAD21, AVP, TRMT61A, DTX1, KIF5A, PRSS36, NUP93, INSM1, TOMM5, SMARCA1, CCNA1, SLC27A4, B4GALT6, TCEA2, RBM12, DDX25, PRDM4, ARHGDIA, SPMIP1, NUP50, ALOX15, SNAPC3, CMTM4, NDRG4, WNT10B, ADISSP, FBXO31, PIP4P2, GIT2, SLC25A42, B3GLCT, SLC23A2, UNC79, NUDT11, CHRNA4, EIF2S3, UCHL3, TUBB4A, SLC26A11, CNIH2, DNAJC5, AHSA1, SS18L1, KCNH3, MAP1S, SLC27A2, HINFP, INSL3, NOP56, AKAP8, NCS1, FAM86B1, SPINT2, RNF113A, DZIP1, ZNF365, TUB, LDAF1, CHIC1, HSD11B1L, ZNF77, DACT3, ZNF267, SLC7A6, RIT2, GATD3, ASMTL, TMEM74B, TMTC1, R3HDM2, CDKN2D, CHD3, YWHAB, CSTF1, STXBP1, EIF2S3B, PRC1, MYO5B, POLR3A, SAMD12, EFL1, ZNF569, ACOT8, OLFM1, SCRT2, PPP1R1A, TTI1, MMP17, SLC30A4, TANGO2, RTL6, CALCA, VAPA, IL34, GCH1, SCAMP5, NXPH3, GNPNAT1, ASPDH, CFAP119, GAL, CUL2, LIG3, ARHGEF17, PSPN, SIM2, VPS11, CELF5, MINAR1, DMXL2, KIRREL2, AP1B1, BMAL2, RAB40C, RABGAP1, TM9SF4, FLT3, SF3B2, UBXN8, SLC35G1, RPS6KA6, LY6H, BORCS5, GATC, LINGO3, MLLT3, LONP1, SLC29A2, PPP1R37, GLS2, NEURL1, GPC3, NDUFA9, DRG2, SHROOM2, CCAR2, UNC119, ANKRD2, KREMEN1, CALHM1, C2CD5, PTF1A, MAPK6, BBIP1, RAC3, EID3, RCCD1, VPS18, KCNC3, NCAPG2, PLPPR3, NMRK1, CSNK1G1, RAI2, ZNF780A, PLD6, RAB22A, DDX55, ATL1, HCN4, WASHC5, TLK2, MINDY3, SLC5A3, CDC25B, DDX6, APPBP2, GPR176, NMT1, SLC9A7, POLR2E, ASB7, DLGAP2, PLPP6, PANK2, LCTL, ZNF382, DDX24, NAPEPLD, MAPK8, TUBGCP2, MOCOS, GALR2, TMEM185A, TMPRSS9, ABCA3, POP1, CAMK1D, SIN3B, TGFBR3L, VAC14, ZNF106, REXO1, RNF215, DNMT3B, PEX26, ANKRD24, TRIP11, ZFAND5, ZNF778, MTDH, SPIDR, PHKB, SGSM2, UBFD1, CLP1, PSPC1, MLLT1, RPUSD4, BRSK2, ADSL, SCAF1, NLK, TAFA2, PGP, SUMO3, ZNF875, NOVA1, CPEB1, RHOF, PIN1, RIMBP2, CKAP5, PKP3, VPS13A, CBLN1, EBF3, PHLDB3, PIANP, NRSN2, TRMT2B, TMEM63C, ANXA11, PLPPR1, MAPK8IP3, SPRED3, GNAS, PIGS, ZNF512B, CDK8, RMI1, IL17RA, CYRIB, FJX1, CFAP61, RNFT2, HSPH1, ZNF556, KIAA0753, PANX1, ZNF335, PFKM, AFG2B, MIP, ENTPD6, PKNOX2, CHRM5, CCSER2, TANGO6, P2RX6, ZNF213, CPNE6, CACNB3, NUDCD1, ABCC1, NTN4, UPF3B, RILP, CDK17, RIMS4, RTF1, SLC7A1, KISS1R, SYT5, SPTY2D1, B3GAT1, OTUB2, PTPRA, GSG1L, SHD, UNC5D, MACROD2, CACNG3, ARL4D, GLE1, CRIP2, PSMC1, MAP2K4, DNM1L, TMEM255A, NAGPA, ZBTB7A, PFAS, NOS1, RPS6KA3, PPP1R16B, PDE4A, DNAJA3, SV2B, ANKEF1, BMP2, POMT1, PCNT, GRIA3, NCAN, TMEM132D, GGNBP2, AP4S1, MDGA2, TESMIN, TDRD12, LRP12, PARN
Column: elife-70779-fig8-data2.xlsx-Raw_enrichment_results-Unnamed_156
Caption: of the adjusted p-value of each term. See also Figure 8—source data 1 and **Figure 8—source data 2**  Enrichment results of the genes in the consensus module (colored ‘turquoise’)

Genes (373): SLC32A1, GPR83, HPRT1, ENDOV, ZNF570, RAPGEF1, DYRK1A, HMCN2, CDC25B, ZDHHC5, NIN, NIPAL2, NOPCHAP1, SLC29A2, TRIB1, XRCC1, FGF9, FAM168A, CALY, FSD1, TMEM191C, MAP3K9, RLIM, CREBL2, AP3B2, RNF113A, CDON, ALKBH1, VPS33B, EDN3, SESN3, CD99L2, BRAP, TMEM255A, MSL3, BLCAP, WIF1, FKBP1A, AKAP6, PTPN5, HEATR3, EXOSC3, SLC25A15, MAFG, LEO1, CELF2, TTC7B, TM9SF3, ALKBH5, LTK, FKBP11, LRP3, CARM1, NETO2, RIMBP2, STRBP, SULT1A1, GLTPD2, PRPF40B, TRIB3, FRAT2, TANC2, APAF1, ASPDH, AKAP11, CATSPERZ, EFTUD2, BAG5, CDHR1, TMPRSS9, SOHLH1, LONP1, PDE1B, MOB2, ZNF829, ALDOC, TOP1, SPOP, UPK2, MMS19, ZFP64, FBXO34, RAP2A, ASB8, CDKN2D, MNT, HS6ST3, BRF2, THAP10, BIN3, NECAB3, HDX, POLR2C, SIM2, KLK7, SH2D3C, UBL3, CPNE7, PANK2, RBM11, PLEKHA5, CREB3L3, ZNF77, DDX24, MTFMT, KLLN, PRMT1, DGCR2, ARK2N, CDKN3, CCNY, SBK1, ARMCX1, ZNF512B, CHODL, AP4S1, GRIA3, STS, FAAP24, STN1, DUSP3, RIC3, EIF5AL1, FLRT3, BAAT, NRG1, CATSPERG, TESMIN, BCL2L10, MORN4, VPS11, SCML2, NPTN, CACNA1G, TLE4, TEDC1, SAMD10, IRS2, CAPRIN2, FRY, TBC1D25, LRRC56, PRKCB, SLC25A23, CSTPP1, PRKCG, KL, ACBD4, HAS3, SLC2A13, GPN3, KLF16, AGTPBP1, OSTF1, RHBDL1, ZFPM2, ITIH2, ADISSP, C9orf40, PTPRA, AMDHD1, CCNF, DRG1, NAPB, DPAGT1, TLE5, CDS2, PDK3, TLK2, OBI1, CTXN1, SLC25A17, MAGED4B, WIZ, KCNA1, TPX2, IL17RA, YBX2, RHEBL1, PLBD2, FASN, KBTBD11, AARD, CILP2, CORO2B, BICDL1, PPP4R4, B9D1, TNFSF9, MBD1, CDK16, UNC119B, STT3A, ACP2, N4BP1, AIRE, USP20, DPYSL2, NPAS4, NKRF, POLR2E, NMRK1, YWHAB, AZU1, RANGRF, PACS1, LRRC4C, RABGGTA, ESYT1, MCM4, DUT, FAM174B, CCDC92, FAHD1, ALG1, ST8SIA2, DNAJC28, KLHDC2, MACROD2, THNSL1, ASAP1, NUP50, ZNF628, PTGES3, UBE2O, ARHGAP44, PIP4K2B, LMO7, TIMP2, AS3MT, BCAT1, SULT2B1, RAE1, TIRAP, ATRX, NCAN, CSMD3, BCL7A, STRN3, MLLT1, SPRYD4, XIAP, LIG4, CRYM, SIRAL2, RTF1, KCNAB3, GNAS, ADRA2A, TP53RK, CDH8, OCRL, WDR37, CALB2, FAM86B2, LAPTM4B, FZR1, SVIP, PIP4K2C, NOL4, ARNT2, MAGEE1, HRK, RRN3, SIRPA, EIF2AK4, CLCN7, KLHL42, TMEM121B, RUNX1T1, CHGA, CABLES2, SLC30A4, FOCAD, GABPB1, INSC, DUSP8, SLC5A2, FBXL14, BLOC1S3, ERCC6, TCERG1L, INSL3, PMPCB, HNRNPL, JPH3, MAP3K10, TNPO3, PHF20, SHISAL1, NOMO3, ABCG4, KSR2, ZNF263, WASF3, HSD17B12, FASTKD5, MED9, KIF3B, CCDC188, MMP17, TM2D3, MTUS2, ABHD8, HAP1, SLC25A41, SLX9, TOM1L2, KCNN1, CA7, SHD, RBM20, NGB, RNF24, SH3GL2, CAPN1, ZKSCAN2, FSIP1, CPEB1, PTER, FBXL19, NEURL1, PPM1H, FBXO22, KCNMB4, KCNS1, CCDC3, CTSA, ANO1, ZNF33A, DENND5B, MBTPS2, ULK1, GNG7, R3HDM4, PSD, PTMS, MAP2K5, SPTAN1, DHRS11, WSCD2, LRFN3, IQSEC3, ESYT2, EGR2, ELOVL3, REXO1, CDIN1, RPA1, UROS, MAL2, PLCB1, LRRC57, RAD51D, GNAL, PORCN, CDIP1, KCNQ2, TMEM97, RPP25, PYCR3, FHOD3, FKRP, SGSH, VWCE, NF2, LOC122526780, ALG8, SMPD3, CD274, SFRP5, FAM171A2, KCNC3
Column: elife-70779-fig8-data2.xlsx-Raw_enrichment_results-Unnamed_157
Caption: of the adjusted p-value of each term. See also Figure 8—source data 1 and **Figure 8—source data 2**  Enrichment results of the genes in the consensus module (colored ‘turquoise’)

Genes (373): CAMSAP3, MAP2K1, CELF4, DDA1, ACACA, NOTUM, EXOSC1, DUT, NUAK1, MFSD12, NUMBL, DUSP8, ELAVL1, BICD1, PLPPR2, EXOC3L2, SYS1, SLITRK5, RNF41, UTP14A, GOLGA7B, KRTAP5-8, FRMD3, DCAF12L2, CACNA1C, ANXA11, RNF24, TUNAR, CIBAR1, BAIAP2, LURAP1L, GPR12, ELK3, CD276, CELF2, ZNF668, EGR3, GART, PIGS, IRS2, CA11, SLITRK1, MINK1, ARF3, METTL22, SLC25A23, MAST3, ZNF441, FAM222B, HS3ST3B1, GLYR1, DMXL2, RTN4RL1, ATRX, NMT1, PIWIL4, LMNTD2, NEURL4, FBXW8, EPN1, USP35, NPAS4, PPP4R4, SLC26A11, RNF215, DENND5B, RUSF1, ZNF25, LRRC28, PTHLH, VAMP1, ATP6V0A1, MYOM2, HYLS1, CNIH2, NR2E3, AP5S1, CERK, KATNAL1, HRK, HECTD4, VTI1A, P2RX5, MAGEL2, KCNS2, SPRN, WFDC2, SHROOM2, TM6SF2, GID4, CSNK1G2, PI4K2A, DENND1A, LENG9, OSTF1, OGDHL, SIPA1L1, STN1, CD82, TAB3, TLE6, KCNN1, FAM174B, FSD1, PSD, EPB41L1, GNB5, ZNF610, ASPDH, MEIS2, GPR19, HAUS2, ALKBH6, TMED8, ASS1, USB1, MAPK8IP3, INSM2, ERICH5, AP3B2, KLF16, MAPK6, LSM14B, CHTF8, UBE3B, DCAF10, API5, ANKRD24, ALG12, MMP17, MAB21L1, ARK2C, SPATA2L, USP12, KRAS, CDH3, CBLN1, B4GALNT1, MAP1LC3A, IGHMBP2, ATF5, C1QL3, MEIOC, CNNM2, TIGD3, GCH1, ESYT1, ADRA1D, UNC79, CYB561, SYNDIG1, OXGR1, BEAN1, MPPE1, DISP2, MADD, ALOX12B, SS18L1, OXR1, B3GNT4, SRP54, METTL15, MOCOS, ZER1, ULK1, ZNF585A, SCRT2, RRAGA, B9D1, BBIP1, TMEM266, RRP12, RAD21, CTSD, APP, GPR162, SIPA1L3, ITFG1, DPY19L2, ARHGEF25, TIGD7, DNAJC2, STRIP2, C2CD2L, TOMM34, IRGQ, PDYN, GNA11, FAABTP, RTN4R, CCN3, CCSER2, MTRF1, GPR158, PRDM10, MAPK1, NDEL1, VSTM2L, ISM1, AKAP6, LRP3, ASGR1, GID8, EEF1A2, CDKN1B, CAPN12, SETX, GNG7, ITGA3, CFAP410, PPP1R16B, LZTS3, MYH10, CTU2, TMEM121B, ST13, DUSP26, CDKL1, EFR3A, WNT5B, CMAS, FRMPD4, FBXL15, DLC1, STMN4, NRBF2, RNF26, ZDHHC13, CNTN5, CA10, ASPG, NLE1, TP53RK, SMC2, PCSK1N, CARM1, TDRP, LRRC10B, EEF2K, NAPB, EDN3, UPF2, SOX1, ZNF623, ZNF821, SLK, TM9SF4, SEPTIN5, ABCC1, THOP1, PCBP3, TRIM66, ANKS1B, RAB35, NPAS1, OPTN, SMARCA1, GPR176, PANK1, PPP2R2D, RNF112, ITPKA, GPR173, KLHL9, CEMIP, TMC2, SERP2, DNMT3B, LASP1, NCR3LG1, CCDC157, MPP3, NOP9, TMSB15A, CBARP, ADAM12, PRIM1, COPS2, TUBA1B, SV2B, ANKRD2, ENTPD6, MED31, HLCS, PTPRT, SMIM10L2B, ARHGDIG, GPI, IPO5, TCEA2, HEXIM1, DPAGT1, EIF4ENIF1, PBX4, RAI1, IGLON5, CPAP, USP11, FAIM2, ZNF711, PRDM15, KCNT1, RAB6A, SLC35E1, RTL6, NPIPA7, TOX3, TUBA8, PPEF1, ST6GALNAC6, TIRAP, YEATS4, DYRK1B, USP25, FBXL16, UBOX5, CARNMT1, HDX, CRB3, POLR2E, CBX8, SEPTIN6, SLC35F4, CYGB, ZNF33B, TRMT6, MAZ, EXT1, RRAD, SPPL3, PNMA3, HS3ST4, ESRRA, ASH2L, KANSL2, RPAP1, RFK, HOMER2, NEXMIF, RPS6KA6, KL, LRRK2, SLIT1, RFC5, FAM216A, GLS2, CSNK1D, RPS6KA5, PFKP, PUS1, ZFP91, EBP, PMEPA1, GPR107, ZKSCAN2, PELI3, C1GALT1C1, SLC25A41, KCNB1, DAPK1, MPND, SKOR1, MBD2, TXNDC16, FLRT3, MEIOB, TEDC2, NPIPB12, SLC37A4, CYRIB, SEL1L, ACOT9, SNTG1
Column: elife-70779-fig8-data2.xlsx-Raw_enrichment_results-Unnamed_158
Caption: of the adjusted p-value of each term. See also Figure 8—source data 1 and **Figure 8—source data 2**  Enrichment results of the genes in the consensus module (colored ‘turquoise’)

Genes (381): GSKIP, VPS35, NLGN2, UTP4, MMP15, EGLN2, TSC1, POLR3B, NPTX1, UNC13A, HEXIM2, PPTC7, C14orf132, SHD, SYNGR3, UPF3B, CYP2E1, TOM1L1, C17orf100, TP53I11, KLLN, NMT2, CENPV, COPS2, ZNRF1, SMIM10L2A, CDIPT, PYGB, SULF2, ZNF180, CCDC86, SPATS2, MAGEE2, RSPO2, ELAVL3, KRTAP5-1, ENTPD6, DIAPH2, PLXDC1, ERICH1, OR2C1, BLTP3B, SLK, ARL14EP, ATL1, HS3ST4, NCAM2, BMAL2, RALGAPA1, POP1, DPP3, ASB2, CDK20, DPF1, GAD2, TOP1, PISD, EFL1, BTBD1, GALK2, YWHAZ, XIAP, CHODL, SOHLH2, DCLRE1A, TADA2A, VWA8, FUT1, NCS1, NDN, FBXL15, CAMSAP1, KCNC3, PIP5KL1, CBARP, B3GLCT, BBC3, ALDOC, PDP1, RPGRIP1L, GIT2, BFSP1, LRRC49, PPME1, DZIP1, POLR3E, CES3, TUNAR, PDE4C, ZWILCH, HYOU1, DENR, RAC3, ERICH6B, ZNF875, DPYSL4, RELN, DNM1L, STMN3, GCNT1, USP2, GPI, SPATA2, PRSS8, LSM12, SYT7, ST8SIA1, ARVCF, ULK1, ANKRD42, CDKN1B, PRNP, FANCA, PCSK1N, PGAP6, TOM1L2, TBC1D31, SMARCA1, MPND, SLC32A1, SAMD15, MYO5A, FRAT1, TRPC6, EFNA2, NAGPA, ARMH4, ST8SIA2, GNG13, LYSMD2, PSMC4, GPRASP1, ARF3, IFFO1, VPS39, TSPYL2, STK35, ANKRD52, NELL1, HRH3, PNMA6A, DNMT3B, FASTKD5, XPNPEP2, SLITRK5, NRIP3, CSMD1, RASL11A, C2CD2L, ASAP1, SEC61A2, INA, UBQLN1, SH3KBP1, UBE2L5, PHKB, SPRED1, RAP2A, WNT10B, FAM110A, NIPSNAP3B, ARHGEF7, FLRT2, F7, STAR, LSM14B, PITRM1, ZNF878, HAS1, NOP56, GNB5, PUS1, CELF1, HCN4, HES7, DPH1, ACE, CD82, AVPI1, MORN4, PANX2, HACD1, THUMPD1, GSG1L, NMRK1, ATP2A3, LTK, RBBP9, ALDH1B1, FKBP4, LRRC28, TEF, CAMKK2, PRPS2, EXOSC1, CBX4, AGAP2, ST8SIA5, AKAP10, ZNF33A, INSM2, RASSF7, KCNMB4, GLCE, RIT2, FZR1, HEXIM1, PIP5K1C, INSYN1, TUBB4A, ZNF707, YBX2, PCDH19, TPX2, ADAM11, CDKN2A, NUP50, GAS7, FAM234B, HAS3, GSTO2, ATOH7, RFK, GPR137C, ADAMTS10, PTGES3, DHRS11, TMEM38A, FOXK2, SUMO3, RHOBTB2, USP7, C8orf48, SRSF6, LHX2, PPP1R9B, CRB3, CCDC88C, SHOC2, AARD, MYH10, NECAB3, DNAAF9, ZNF41, FLOT2, TMTC1, P3H3, PRRT2, TRIM35, BMS1, DRG2, INSYN2A, FHOD3, KICS2, LENG9, PCNT, KIF20B, DDX25, NPIPA9, PIGT, PGK1, ATP6V0C, RETREG3, FBXW8, SLC23A2, USP12, RAB3A, SDR9C7, GNAO1, PVALEF, RNF215, TRHDE, HNRNPL, ZNF610, TAOK3, TLE5, NYNRIN, RDH13, DLGAP4, LOC102724594, TMEM179, SLC29A2, TG, EIF2S3, APLP2, CNTN1, PRDM12, ALOXE3, ZNF382, EEF1A2, RNF121, GNA11, SMKR1, RNF112, CLEC4G, DOLK, TBC1D13, MMS19, NBEA, ZNF335, BEX1, GNAZ, EIF2AK4, LYSMD4, XK, ATP8A2, PDCD2L, GSS, BRMS1L, CILP2, UPF2, GID8, TIAM1, SLC25A23, RPS6KA4, APC2, TMEM191B, CTSD, ZDHHC21, CDT1, SLC5A3, WDR7, PELI3, SESN3, CMTM1, MFSD11, ACOT8, UBXN6, CRTAC1, AMN1, PEX26, HINFP, RGS6, SCARB1, BAHD1, TMEM62, DRG1, PHLDA2, RBBP7, C10orf95, PARG, ZNF682, UNC119B, TBC1D24, BTBD2, SLC24A2, PEAK1, PRDM10, PIM2, PSMD7, RAB22A, CDK17, TPCN2, TESC, KCNJ11, SHANK3, SLC37A1, STK24, CEP76, UNC5D, OCRL, C17orf107, MARK4, SCARF2, SAMD12, FBXL14, SLC6A4, FAHD1, CDHR1, FBXO27, DTX1, LETMD1, ZSCAN5B, GALNT9, ARHGAP36, OPRK1, SCYL1, TMX4, YIPF2, ZNF554, DYRK1A
Column: elife-70779-fig8-data2.xlsx-Raw_enrichment_results-Unnamed_159
Caption: of the adjusted p-value of each term. See also Figure 8—source data 1 and **Figure 8—source data 2**  Enrichment results of the genes in the consensus module (colored ‘turquoise’)

Paper: PMC9005191 (part 18 of 167)
